Gene lists read by software from the paper's tables and supplementary files (Rummagene). Names were converted to human gene symbols, whatever the organism studied; row order is not kept.

Genes (213): ABCC8, ACAT2, ADGRF1, ADGRG3, ADM2, AKR1B10, ALDH1A2, AMER2, ANGPTL4, ANKRD66, ARG2, B3GNT5, B3GNT7, BASP1, BATF, BCL2A1, BST1, C19orf38, C5AR2, CACNA1B, CCL15, CCL17, CCL18, CCL4, CCL8, CCR2, CCR7, CCRL2, CD101, CD22, CD300A, CD300C, CD300LD, CD33, CD53, CD6, CD84, CD8A, CEACAM16, CEBPE, CLEC12A, CLEC4A, CLEC4D, CLEC5A, CLEC6A, CNR2, CORO1A, COXFA4L3, CPN1, CSF2RB, CTSE, CXCR4, CYP7B1, CYTH4, CYTIP, DHRS9, DNMT3L, DOK2, DPPA3, DPYS, EMILIN2, ENTPD3, EOMES, EVI2B, F5, FCER1G, FCGR2A, FCGR3A, FCRL1, FCRLA, FGF5, FGR, FOXF1, FOXP3, FPR1, FPR2, GAL, GAPT, GFI1B, GLIPR1, GLIPR2, GML, GPR15, GPR35, GPR84, GSDME, HAND1, HCK, HCLS1, HMGA2, HRH2, ICOS, IFI16, IFITM1, IGFL2, IGSF6, IL13, IL21R, IL27, IL33R, IL4I1, ITGAX, ITGB2, ITGB3, JAKMIP1, KCNH4, KLK1, KLK14, LAIR1, LCP1, LCP2, LHX1, LILRA1, LILRB3, LIN28A, LRRC25, LST1, MBOAT4, MCEMP1, MGAM, MILR1, MMP13, MMP25, MMP8, MMP9, MPEG1, MRC1, MRGPRX3, MS4A6A, MUC20, MYBPC3, MYO1F, NCF2, NCKAP1L, NFE2, NTRK1, OAS1, OLFM4, OMG, P4HA3, PDPN, PHLDA2, PIK3AP1, PIK3R5, PILRA, PILRB, PLAC8, PLEK, PPBP, PPP1R3B, PROK2, PTGER2, RAB44, RAC2, RAET1G, RELT, RGS1, RIPOR2, RNASE2, S1PR3, SAMSN1, SCIMP, SELP, SERPINB1, SERPINE1, SFMBT2, SIGLEC1, SIGLEC12, SIGLEC14, SIGLECL1, SIRPB1, SLA, SLAMF6, SLC11A1, SLC15A3, SLC16A3, SLC17A6, SLC28A2, SLC2A6, SLC39A14, SLC7A8, SLFN12, SMIM45, SMOX, SNX20, SOAT2, SPATC1, SPIB, STX11, SYCP2, SYK, TAL2, TBXAS1, TH, THEMIS2, TIGIT, TLR1, TLR6, TLR8, TMEM156, TMEM163, TMEM179, TNC, TNFRSF1B, TNFSF4, TNIP3, TREM1, TRIM5, TUBB6, TYROBP, UBASH3A, VAV1, ZBP1
Column: pbio.3002779.s012.xlsx-6_Mouse_to_human_homologs-Unnamed_2

Genes (21): AKR1B15, CCL23, CCL3, CCL4L1, FCGR2B, FCGR3B, IGFL3, KLK2, LAIR2, LILRA2, MRGPRX4, MS4A6E, PILRB, RAET1L, RNASE3, SIGLEC5, SIGLEC6, SIGLEC7, SIGLECL1, SIRPG, SLFN12L
Column: pbio.3002779.s012.xlsx-6_Mouse_to_human_homologs-Unnamed_3

Genes (8): CCL3L1, CCL4L2, FCGR2C, IGFL4, KLK3, LILRA3, SIGLEC8, ULBP2
Column: pbio.3002779.s012.xlsx-6_Mouse_to_human_homologs-Unnamed_4

Genes (208): ACAT2, ADGRF1, ADGRG3, ADM2, AKR1B10, AKR1B15, ALDH1A2, AMER2, ANGPTL4, ARG2, B3GNT5, B3GNT7, BASP1, BATF, BCL2A1, BST1, C19orf38, C5AR2, CACNA1B, CCL17, CCL18, CCL3, CCL3L3, CCL4, CCL4L2, CCL8, CCR2, CCR7, CCRL2, CD101, CD22, CD300A, CD300C, CD33, CD53, CD6, CD84, CD8A, CEACAM16, CEBPE, CLEC12A, CLEC4A, CLEC4D, CLEC5A, CLEC6A, CNR2, CORO1A, COXFA4L3, CSF2RB, CTSE, CXCR4, CYP7B1, CYTH4, CYTIP, DHRS9, DOK2, EMILIN2, ENTPD3, EOMES, EVI2B, F5, FCER1G, FCGR2A, FCGR2B, FCGR3A, FCRLA, FGR, FOXF1, FOXP3, FPR1, FPR2, GAL, GAPT, GLIPR1, GLIPR2, GML, GPR15, GPR35, GPR84, HAND1, HCK, HCLS1, HMGA2, HRH2, ICOS, IFI16, IFITM1, IGFL2, IGFL3, IGFL4, IGSF6, IL13, IL21R, IL27, IL33R, IL4I1, ITGAX, ITGB2, ITGB3, JAKMIP1, KCNH4, KLK1, LAIR1, LAIR2, LCP1, LCP2, LHX1, LILRA1, LILRA2, LILRA4, LILRA6, LILRB3, LIN28A, LRRC25, LST1, MCEMP1, MGAM, MILR1, MMP13, MMP25, MMP9, MPEG1, MRC1, MRGPRX3, MS4A6A, MUC20, MYBPC3, MYO1F, NCF2, NCKAP1L, NFE2, OAS1, OLFM4, OMG, P4HA3, PDPN, PHLDA2, PIK3AP1, PIK3R5, PILRA, PILRB, PLAC8, PLEK, PPP1R3B, PROK2, PTGER2, RAB44, RAC2, RAET1G, RAET1L, RELT, RGS1, RNASE2, S1PR3, SAMSN1, SCIMP, SELP, SERPINB1, SERPINE1, SFMBT2, SIGLEC1, SIGLEC12, SIGLEC14, SIGLEC5, SIGLEC7, SIGLEC9, SIRPB1, SIRPG, SLA, SLAMF6, SLC11A1, SLC15A3, SLC16A3, SLC28A2, SLC2A6, SLC39A14, SLC7A8, SLFN12, SLFN12L, SMOX, SNX20, SOAT2, SPIB, STX11, SYCP2, SYK, TAL2, TBXAS1, TH, THEMIS2, TIGIT, TLR1, TLR6, TLR8, TMEM156, TMEM163, TNC, TNFRSF1B, TNFSF4, TNIP3, TREM1, TRIM5, TUBB6, TYROBP, UBASH3A, ULBP2, VAV1, ZBP1
Column: pbio.3002779.s013.xlsx-7_TAR11-Supplemental_Table_7_Identification_of_TAR11_transcriptomic_signature

Genes (11): ACAT2, AKR1B10, ANGPTL4, HRH2, IFI16, IFITM1, KLK1, OAS1, PDPN, PHLDA2, TUBB6
Column: pbio.3002779.s014.xlsx-8_double_vs_single_TPA-Supplemental_Table_8_Changes_in_TAR11_gene_expression_after_double_vs_single_TPA_Tx_in_WT_mice_bulk_RNA_seq_datasets

Paper: PMC11361748
